Paper: PMC9399688
Gene lists read by software from the paper's tables and supplementary files (Rummagene). Names were converted to human gene symbols, whatever the organism studied; row order is not kept.

Column: DataSheet1.xlsx-Table_S1-Table_S1_A_total_of_23_m6A_regulators_in_the_study; DataSheet1.xlsx-Table_S2-Table_S2_The_copy_number_variation_CNV_of_23_m6A_regulators_explored_in_AML; DataSheet1.xlsx-Table_S3-Unnamed_3; DataSheet1.xlsx-Table_S5-Unnamed_23; DataSheet1.xlsx-Table_S6-Unnamed_23; and 1 more
Caption: Click here for additional data file
Genes (23): ALKBH5, CBLL1, ELAVL1, FMR1, FTO, HNRNPA2B1, HNRNPC, IGF2BP1, IGF2BP2, IGF2BP3, LRPPRC, METTL14, METTL3, RBM15, RBM15B, VIRMA, WTAP, YTHDC1, YTHDC2, YTHDF1, YTHDF2, YTHDF3, ZC3H13

Column: DataSheet1.xlsx-Table_S13-Table_S13_The_m6A_modification-related_differentially_expressed_genes_between_m6A_cluster-A_and_m6A_cluster-B
Caption: Click here for additional data file
Genes (1557): AADAT, AAK1, ABCA1, ABCC4, ABCE1, ABHD11, ABHD14B, ABHD15, ABHD17C, ACACA, ACBD4, ACD, ACLY, ACO2, ACOT2, ACOT4, ACOT7, ACSF2, ACSL5, ACSL6, ACSS3, ACTMAP, ACTR1B, ACY1, ADAM28, ADAM33, ADAMTS15, ADAT1, ADCK2, ADCY3, ADGRB1, ADK, ADO, ADRB1, AFF1, AFF2, AFMID, AGAP9, AGMAT, AGPAT3, AGRP, AGTPBP1, AHCY, AIFM1, AIG1, AIMP2, AIRIM, AK2, AK3, AKAP1, AKAP12, AKAP7, AKIP1, AKR1B1, AKR7A2, ALDH1A2, ALDH1B1, ALG10B, ALKBH5, AMER1, AMPD3, ANAPC16, ANGEL1, ANGPT1, ANKEF1, ANKFY1, ANKH, ANKLE1, ANKRD16, ANKRD18A, ANKRD27, ANKRD35, ANKRD40, ANKRD44, ANO3, ANP32B, ANXA4, ANXA8, ANXA8L1, AOAH, AP1S3, AP3M1, APBA1, APBB1IP, APCDD1, APEH, APEX1, APEX2, APH1A, APMAP, APOBEC3C, APOBEC3F, APTX, ARF3, ARFGEF1, ARHGAP10, ARHGAP11A, ARHGAP22, ARHGAP4, ARK2N, ARL14EP, ARL2BP, ARL5C, ARMC6, ARPP19, ARPP21, ASAH1, ASAP2, ASB13, ASB2, ASCC1, ASF1B, ASNS, ASPG, ASTN1, ATAD2, ATG16L1, ATIC, ATN1, ATP11A, ATP12A, ATP1A4, ATP5F1B, ATP5F1C, ATP5MC1, ATP6V0E2, ATP6V1C2, ATP6V1D, ATPAF1, ATXN7L3B, AUNIP, AVPR2, AZGP1, AZI2, B2M, B3GALNT1, B3GALT9, B3GAT2, B3GNT8, BACE1, BAK1, BCAT1, BCKDHA, BCKDK, BCL2L10, BCL9, BCOR, BEST4, BFAR, BICD1, BLID, BLMH, BLOC1S4, BMAL2, BMI1, BMP4, BNC2, BPNT1, BRCA1, BRI3, BRINP2, BRIP1, BTBD19, BTNL9, BYSL, BZW2, C11orf71, C11orf97, C15orf40, C18orf54, C1QBP, C1RL, C22orf39, C3orf80, C4orf36, C5AR2, C5orf58, C8orf33, C9orf78, C9orf85, CA5B, CACHD1, CACNB1, CACNB3, CAD, CALCRL, CALN1, CALR, CAMK1, CAMK1D, CANT1, CAPNS2, CAPRIN1, CASP7, CASS4, CBR1, CBX1, CBX5, CCDC102A, CCDC112, CCDC121, CCDC137, CCDC167, CCDC25, CCDC51, CCDC57, CCDC6, CCDC85C, CCDC97, CCL20, CCL28, CCNB1IP1, CCNE1, CCNG1, CCNJL, CCNL1, CCSER1, CCT3, CCT4, CCT7, CD177, CD3D, CD48, CD52, CD55, CD58, CD74, CDC123, CDC25A, CDC45, CDC6, CDCA4, CDH13, CDH26, CDK18, CDK4, CDKN2B, CDT1, CECR2, CEMIP2, CENPH, CENPM, CENPN, CENPO, CENPS, CEP89, CERCAM, CFAP263, CFAP52, CFAP68, CFAP97, CHAF1A, CHAF1B, CHAT, CHCHD10, CHCHD4, CHEK1, CHIC1, CHN2, CHRAC1, CHRM5, CHRNA6, CHRNB1, CHTF8, CIAPIN1, CILP2, CIMIP2B, CISD1, CKS1B, CKS2, CLDN24, CLDN9, CLEC2B, CLEC4D, CLEC4E, CLMN, CLPX, CLSPN, CMSS1, CNGB1, CNIH3, CNNM1, CNOT9, CNST, COA4, COA7, COL23A1, COL2A1, COL4A2, COLGALT2, COMMD2, COMMD3, COPS7A, COQ9, COX10, COX15, COX16, COX18, CPNE7, CPNE8, CPSF3, CPT1A, CPT2, CPXM1, CR1, CRACR2A, CRISPLD1, CRKL, CS, CSKMT, CSNK1G3, CSNK2A1, CSNK2A2, CSRP1, CST7, CSTF1, CSTF2, CTBP2, CTCF, CTNNAL1, CTPS1, CTPS2, CTSK, CTSW, CUEDC2, CXorf65, CYB561, CYC1, CYP3A4, CYP3A43, CYP4A22, CYP4F3, DARS2, DAXX, DBNDD1, DCAF7, DCBLD2, DCK, DCTN2, DCTPP1, DCUN1D5, DDIT4L, DDX28, DDX50, DENND6B, DENR, DEPDC4, DESI1, DFFA, DGLUCY, DHFR, DHRS7, DHTKD1, DHX30, DHX37, DIAPH3, DLAT, DMAC1, DMAC2, DNA2, DNAAF5, DNAJA3, DNAJC1, DNAJC14, DNAJC9, DNPH1, DOC2B, DOCK1, DOCK7, DOLK, DOP1B, DPH2, DPP10, DPYSL3, DSC1, DSCC1, DTD1, DTL, DUSP19, DUSP7, DUT, E2F5, EBF3, EBPL, ECHS1, ECSIT, EDN3, EEF2KMT, EEPD1, EFCAB8, EFEMP2, EFHD1, EFNB3, EGLN2, EI24, EID1, EIF2AK4, EIF2D, EIF5A2, EIPR1, ELAC2, ELAVL1, ELP3, ELP4, EMG1, EMX1, ENO1, ENOPH1, ENSA, ENTPD1, ENTR1, ENTREP3, EPB41L2, EPS8L1, ERAL1, ERCC2, ERF, ERLIN2, ETS2, EXOSC2, EXOSC6, FABP6, FADD, FADS1, FAF2, FAM120A, FAM120AOS, FAM124B, FAM25G, FANCA, FANCE, FANCF, FANCG, FAR2, FARSB, FASN, FASTKD1, FAT2, FBLN1, FBLN7, FBXL19, FBXO10, FBXO41, FBXO45, FBXW11, FBXW12, FBXW4, FEM1B, FEN1, FFAR3, FGF13, FGFBP3, FH, FHL1, FIZ1, FKBP1B, FLNB, FLRT1, FLT1, FLT3, FNDC1, FNDC3B, FNDC8, FOXM1, FRMD6, FSAF1, FST, FXN, FYB1, G0S2, GABARAPL1, GABRA3, GABRE, GALC, GALNS, GALNT14, GALNT3, GAMT, GAR1, GAREM1, GASK1A, GATAD2B, GATB, GATD1, GDAP1, GDPGP1, GEMIN4, GEMIN6, GFRA3, GHITM, GID4, GINS1, GINS2, GINS3, GINS4, GJB6, GLO1, GLRX, GLUD1, GLUL, GMNN, GMPS, GNA12, GNAI1, GNG2, GNL1, GNPTG, GOLIM4, GOLPH3, GOT1, GOT2, GPANK1, GPATCH4, GPN2, GPR153, GPR85, GPX7, GRAP, GRIK1, GRIN3A, GRK1, GRTP1, GRWD1, GSG1, GSTCD, GSTM2, GTF2H3, GTF2H4, GTF3C1, GTF3C2, GTF3C4, GTPBP8, GUCY1A1, GZF1, H2AC13, HABP4, HACD3, HADH, HASPIN, HAT1, HAUS2, HAUS5, HBM, HCFC1, HDAC7, HDDC3, HECW2, HELLS, HES3, HESX1, HEXIM1, HGF, HGH1, HIP1, HIP1R, HIPK1, HIRIP3, HLA-DMA, HMGA1, HMGXB4, HNRNPA0, HNRNPC, HNRNPF, HNRNPUL1, HOPX, HOXA1, HOXA10, HOXA2, HOXA3, HOXA4, HOXA5, HOXA6, HOXA7, HOXA9, HOXB2, HOXB3, HOXB4, HPDL, HPF1, HPS6, HRH4, HSD17B12, HSDL1, HSP90AB1, HSPB1, HSPD1, HTR1F, HTR3B, IARS2, ICMT, ID4, IFNAR2, IFTAP, IGDCC4, IGF2BP2, IGF2BP3, IGFLR1, IGSF10, IL12A, IL15RA, IL17RE, IL18R1, IL18RAP, IL19, IL2RA, IL2RG, ILKAP, IMPDH2, INHBB, INKA1, INSC, INSYN2A, INTS5, INTS7, INTS9, IPO5, IPO7, IQANK1, IQUB, IRAK2, IRX1, ISCA2, ISYNA1, ITGB6, ITPR1, ITPRIPL2, JAZF1, JDP2, JHY, JMJD4, JMJD6, JMJD7-PLA2G4B, JPH4, JPT1, JPT2, KARS1, KCNJ11, KCTD3, KDM3A, KEAP1, KHDC1, KHDRBS1, KHSRP, KIAA1143, KIAA1217, KICS2, KIF11, KIF16B, KIF20B, KIF9, KIRREL3, KIZ, KLHL12, KLHL26, KLHL42, KLLN, KMT2E, KPNA6, KPNB1, KRTAP19-8, KYAT1, L3MBTL2, L3MBTL4, LACTB2, LANCL2, LAPTM4B, LARP4, LARS2, LASP1NB, LAX1, LBHD1, LCLAT1, LCMT2, LCNL1, LCT, LDAH, LDLRAD2, LDLRAD4, LEF1, LEMD3, LGALS12, LGALS9, LHX9, LIMA1, LIMS1, LIN7A, LIN9, LIPE, LMNB2, LOC100533997, LOXL4, LPCAT3, LPIN1, LPO, LRP6, LRP8, LRPPRC, LRRC20, LRRC27, LRRC28, LRRC4, LRRC41, LRRC42, LRRC63, LRRC8B, LRRCC1, LRRK1, LSM4, LSMEM2, LTC4S, LTK, LYPD4, LYRM2, LYRM4, LYRM9, LYSMD4, LZTS2, M1AP, MACIR, MACROD1, MACROH2A2, MAD2L1, MAGEF1, MANBA, MANSC1, MAP3K20, MAP3K8, MAP4K1, MAP4K4, MAP7, MAPRE2, MARS2, MARVELD1, MAST4, MATCAP2, MCAT, MCCC1, MCCC2, MCFD2, MCM10, MCM2, MCM3, MCM4, MCM5, MCM6, MCM8, MCUB, MCUR1, MDH1, ME3, MEAK7, MED20, MED29, MEF2C, MEF2D, MEGF8, MEIS1, MELK, METAP2, METTL1, METTL13, METTL2A, MFAP1, MFNG, MFSD6, MGAT4A, MGST2, MIA3, MICALL1, MIEF1, MIMS2, MINDY1, MIPEP, MMACHC, MMP9, MMRN1, MND1, MOCS3, MON1A, MORC2, MPI, MPV17L, MRAS, MRGPRF, MRI1, MRM1, MRM3, MRPL1, MRPL10, MRPL13, MRPL15, MRPL16, MRPL19, MRPL35, MRPL36, MRPL37, MRPL4, MRPL42, MRPL44, MRPL45, MRPL46, MRPL49, MRPL50, MRPS12, MRPS14, MRPS16, MRPS18B, MRPS21, MRPS23, MRPS27, MRPS28, MRPS30, MRTO4, MSANTD4, MST1, MTA2, MTCL1, MTFP1, MTFR2, MTHFD1, MTMR10, MTMR12, MTMR3, MTX1, MUC5B, MXD1, MYBBP1A, MYBL2, MYBPC3, MYF6, MYL6B, MYO18A, MYO7B, MYRFL, NAA40, NAA50, NABP2, NANP, NAT10, NAV3, NBPF19, NCALD, NDC1, NDEL1, NDFIP1, NDFIP2, NDST2, NDUFC1, NDUFS2, NECTIN1, NEK6, NET1, NEURL1B, NEUROD2, NFATC1, NFIX, NHP2, NHSL3, NIP7, NIPSNAP1, NKD1, NKRF, NKX2-3, NLE1, NLK, NME1, NME2, NMT1, NNMT, NOA1, NOB1, NOD1, NOL11, NOL9, NOLC1, NOP14, NOPCHAP1, NPM1, NPM3, NPR2, NPR3, NQO1, NR1D1, NR2C2AP, NR2F2, NR3C2, NR6A1, NRBP1, NRG4, NRIP1, NRM, NRXN2, NSMCE1, NSUN4, NTAQ1, NTHL1, NTNG2, NTRK3, NUCKS1, NUCLEOLIN, NUDCD1, NUDT12, NUDT15, NUDT21, NUDT5, NUDT8, NUFIP1, NUP155, NUP210, NUP37, NUP93, NUTF2, OCLN, ODC1, OGDHL, OGG1, OIP5, OLFML2B, OLIG1, OLIG2, OPHN1, OR4D1, OR6K3, OR6N1, OR6N2, ORC1, OS9, OTUD7A, OXCT1, P4HA2, PA2G4, PABIR1, PABIR3, PABPC1, PAFAH1B3, PAICS, PALB2, PANK1, PANX1, PAQR8, PARP1, PARP16, PARP3, PARPBP, PARS2, PARVB, PATZ1, PBX3, PCBD1, PCBP3, PCLAF, PDCD2, PDCD7, PDE3B, PDE4DIP, PDE6B, PDE7B, PDE8A, PDGFD, PDHX, PDIA3, PDPN, PDZD7, PEBP1, PEF1, PES1, PEX10, PEX11B, PEX12, PEX26, PEX5, PEX7, PFAS, PFDN6, PFKFB3, PFKP, PGAM5, PGBD5, PGPEP1, PHACTR1, PHB1, PHB2, PHETA2, PHF5A, PHLPP1, PI4K2B, PIERCE2, PIGA, PIGU, PIGW, PKN3, PLA2G4A, PLA2G4B, PLA2G7, PLAAT5, PLAUR, PLCXD1, PLEKHA6, PLEKHG3, PLIN2, PNPO, PNRC2, POLA1, POLA2, POLDIP2, POLDIP3, POLL, POLR1B, POLR1D, POLR1G, POLR2C, POLR3H, POP1, POU3F3, PPA1, PPARG, PPAT, PPDPF, PPFIBP1, PPID, PPIH, PPIL1, PPM1G, PPP1R10, PPP1R14B, PPP1R18, PPP1R8, PPP2R1A, PPP2R2D, PPP5C, PRCC, PRDM16, PRDX1, PRDX3, PRDX4, PRELID3B, PRIM1, PRKDC, PRMT5, PRMT6, PROB1, PROSER3, PRPF19, PRPF4, PRR3, PRRG2, PRRT4, PRRX1, PRSS12, PRX, PSKH2, PSMB2, PSMB5, PSMD3, PSME3, PSMF1, PSPH, PTBP1, PTER, PTGDS, PTGER3, PTH, PTP4A3, PTPA, PTPMT1, PTPN7, PTPRA, PTPRG, PUM3, PURG, PUS1, PWWP2B, PYCR2, QDPR, QRSL1, RAB14, RAB20, RAB26, RAB27B, RAB34, RAB37, RAB5B, RABGEF1, RAD51, RAD54L, RAN, RANBP1, RASL12, RASSF8, RBM15B, RBM44, RBPMS, RCC1, RCC2, RCSD1, RCVRN, RD3L, RDH14, REEP5, RELL2, RETN, RETREG1, REXO4, RFC3, RFC4, RFC5, RFPL2, RFT1, RFWD3, RFX5, RGP1, RGS9BP, RHEBL1, RHNO1, RHOBTB2, RHOBTB3, RHPN1, RILPL1, RIOX1, RMI1, RMI2, RMND5A, RMP64, RNASEH2A, RNASET2, RNF130, RNF145, RNF146, RNF149, RNF2, RNF216, RNF217, RNF220, RNF26, RNF41, RNF8, ROBO3, ROBO4, RPAP1, RPF2, RPGR, RPL10A, RPL12, RPL18A, RPL22, RPL27A, RPL8, RPLP0, RPP14, RPP25L, RPP38, RPRD1A, RPRD2, RPS10, RPS12, RPS18, RPS23, RPS3, RPS6KA2, RPSA, RPUSD2, RRM1, RRP7A, RRP9, RRS1, RTCB, RTL1, RTL6, RTP4, RUFY1, RUFY3, RUNX1, RUSC1, RUSC2, RUVBL1, RXFP1, S100B, S100P, SACK1G, SAMD10, SAMM50, SAPCD2, SARS2, SAV1, SCARB1, SCART1, SCFD2, SCG5, SCHIP1, SCML1, SCML2, SDHA, SDHC, SDSL, SELENOW, SEPHS1, SEPTIN11, SERBP1, SERINC5, SERPINB6, SERPINF1, SERPINI2, SESN1, SET, SF3A1, SF3B3, SFMBT1, SFXN3, SFXN5, SH3KBP1, SH3TC2, SHH, SHISA2, SHROOM1, SIGLEC8, SIGMAR1, SIM1, SIX3, SIX4, SKA2, SKAP2, SKI, SKIL, SKP2, SLBP, SLC13A5, SLC14A1, SLC14A2, SLC16A1, SLC16A13, SLC22A31, SLC22A5, SLC25A1, SLC25A12, SLC25A15, SLC25A22, SLC25A32, SLC26A9, SLC28A3, SLC29A3, SLC2A5, SLC2A8, SLC31A2, SLC35A4, SLC35D4, SLC35G1, SLC36A1, SLC38A5, SLC38A6, SLC39A11, SLC39A14, SLC48A1, SLC50A1, SLC51B, SLC52A3, SLC7A10, SLC8A3, SLC9A7, SLC9B2, SLCO2A1, SLCO4A1, SLFN13, SLPI, SLX9, SMAD7, SMARCB1, SMARCD1, SMARCD2, SMARCD3, SMC4, SMCO2, SMIM12, SMIM3, SNAPIN, SNRNP40, SNRPA, SNRPD1, SNRPD3, SNU13, SNX22, SNX30, SOCS2, SORBS3, SORL1, SOWAHC, SP1, SP140, SPATA20, SPATA24, SPATA3, SPATA31C1, SPATA31E1, SPECC1, SPECC1L, SPINDOC, SPOP, SPRED2, SPTBN2, SQLE, SREBF1, SREBF2, SRGAP3, SRM, SRPX2, SRSF1, SS18L2, SSBP4, SSRP1, SSTR2, ST3GAL5, ST8SIA6, STARD7, STARD8, STING1, STIP1, STK38, STOML2, STOX2, STRIT1, STXBP1, SULT1C4, SV2A, SWSAP1, SYNGAP1, SYNJ2BP, SYNJ2BP-COX16, SYNPO2L, SYTL4, SZRD1, TACC3, TACO1, TAFA5, TAGLN2, TAMALIN, TAOK3, TARM1, TARS2, TARS3, TATDN1, TAX1BP1, TBC1D1, TBC1D2B, TBC1D30, TBL1Y, TBXA2R, TCEA3, TCF15, TCF19, TCTA, TCTN3, TDRD9, TEDC2, TEKT2, TENT5A, TENT5C, TERF2, TESC, TET1, TFAM, TFAP2A, TFAP4, TFB1M, TFB2M, TFDP1, TFF2, TFF3, TFPI, TGFA, TGIF1, TGM4, TGS1, THAP11, THAP4, THG1L, THOC5, THOP1, THRAP3, TICRR, TIFA, TIGD2, TIGD6, TIMELESS, TIMM22, TIMM50, TIMM8A, TIMP1, TIPE3, TIPIN, TK1, TKFC, TLE1, TM4SF19, TM6SF1, TMCO4, TMED6, TMED7-TICAM2, TMEM106C, TMEM109, TMEM14A, TMEM156, TMEM170A, TMEM177, TMEM185B, TMEM186, TMEM201, TMEM203, TMEM255B, TMEM268, TMEM38A, TMEM38B, TMEM43, TMEM50B, TMEM69, TMEM87A, TMEM97, TMT1B, TNFRSF11B, TNFRSF14, TNFSF4, TNS3, TOB2, TOE1, TOGARAM2, TOMM20, TOMM22, TOMM34, TONSL, TOP1MT, TPCN1, TRAF7, TRAP1, TREML2, TRIM35, TRIM36, TRIM41, TRIM46, TRIM59, TRIM65, TRIM68, TRIP13, TRPM6, TRUB2, TSFM, TSGA10, TSHZ3, TTC24, TTLL12, TUBB, TUFM, TWIST1, TWNK, TWSG1, TXLNB, TXN2, TXNRD3, TYMS, TYSND1, TYW3, UBA2, UBA7, UBE2E3, UBE2L3, UBE2N, UBLCP1, UBP1, UBQLN4, UBTD2, UBTF, UGT2B10, UGT3A2, ULBP3, UMPS, UNCX, UNG, UQCC2, URB2, USP1, USP10, USP16, USP27X, USP39, USP5, UST, UTP14A, UTP20, UTP23, UTP25, VARS1, VARS2, VAV2, VAV3, VCL, VEGFA, VNN1, VPS35L, VSIG10, VSTM1, WARS2, WDHD1, WDR12, WDR18, WDR49, WDR5, WDR54, WEE1, WIPI1, WLS, WRAP53, WWC2, XPNPEP3, XPO5, XRCC6, XYLB, YARS2, YEATS4, YWHAE, YWHAQ, ZBED1, ZBED2, ZBTB45, ZBTB6, ZBTB7C, ZC3H7B, ZC4H2, ZCCHC3, ZFHX3, ZFP36L1, ZFP36L2, ZFYVE28, ZGLP1, ZHX3, ZMYND19, ZNF101, ZNF132, ZNF275, ZNF367, ZNF394, ZNF48, ZNF521, ZNF576, ZNF584, ZNF618, ZNF629, ZNF655, ZNF689, ZNF696, ZNF740, ZNF747, ZNF768, ZNF777, ZNF830, ZNG1F, ZSCAN25, ZSWIM1, ZSWIM9, ZWILCH, ZWINT

Column: DataSheet1.xlsx-Table_S14-Table_S14_The_m6A_modification-related_differentially_expressed_genes_between_m6A_cluster-B_and_m6A_cluster-C
Caption: Click here for additional data file
Genes (1135): AACS, ABCB8, ABCC2, ABCD4, ABHD14A-ACY1, ABHD14B, ABTB2, ACAD10, ACBD6, ACD, ACP4, ACTL10, ACTR1B, ACTR5, ACVR2B, ACY1, ADA, ADAM10, ADAMTS1, ADGRA3, AFMID, AGTPBP1, AGTRAP, AIFM3, AIMP1, AK2, AKAP8, AKIRIN1, ALKBH2, ALYREF, ANGPTL6, ANK3, ANKRD13B, ANKRD16, ANKRD23, ANKRD24, ANKRD39, ANKRD54, ANKRD7, ANKS3, ANKS6, ANXA2R, ANXA9, AOC2, AP5S1, APOM, APP, AQP8, ARAP2, ARAP3, ARFIP2, ARHGAP22, ARHGAP31, ARHGDIB, ARID1B, ARIH2, ARMC9, ARPC5, ASAP1, ASB1, ASCL5, ASIC3, ASIP, ATAT1, ATL1, ATP2A1, ATP5MF-PTCD1, ATPAF2, ATRNL1, ATXN7L3B, AVPR1A, AVPR2, B2M, B3GALNT1, B9D2, BAG1, BCL2L2-PABPN1, BEX1, BHLHE40, BICC1, BIK, BIN3, BLOC1S4, BMAL2, BMI1, BMP1, BST1, BST2, BZW2, C11orf52, C15orf61, C16orf46, C16orf54, C19orf44, C1QTNF3, C1QTNF6, C1QTNF9B, C1RL, C1orf56, C20orf144, C20orf173, C20orf96, C22orf39, C2CD2L, C3orf80, C4BPA, C4orf36, C8orf33, C9orf50, CA5B, CACHD1, CACNB3, CALML4, CAMKV, CAMSAP1, CARD10, CARD18, CASP12, CAT, CATSPER2, CATSPERG, CC2D1A, CCAR2, CCDC102A, CCDC14, CCDC24, CCDC27, CCDC3, CCDC40, CCDC6, CCDC85A, CCDC97, CCER2, CCL1, CCN3, CCNB1IP1, CCNL2, CCSER2, CD48, CD55, CD58, CD93, CD96, CDCA7L, CDH2, CDH26, CDK10, CDK18, CDK3, CDK9, CEACAM19, CEBPD, CEL, CEP70, CEP72, CEP89, CERS1, CERS5, CFAP20, CFAP36, CFAP52, CHADL, CHAF1A, CHGB, CHMP1B, CHSY1, CHTOP, CIAPIN1, CIB3, CIMAP3, CIMIP2C, CITED1, CLBA1, CLCC1, CLDN10, CLEC5A, CLHC1, CLMB, CLP1, CLSTN3, CLTCL1, CNDP2, CNTN1, COL28A1, COMMD3, COMP, COQ2, COQ4, COX16, COX19, CPA6, CPD, CPEB4, CPNE3, CPNE8, CPQ, CPSF4, CPXM1, CR1, CRABP2, CREB3L4, CRISPLD1, CRLF1, CRYBB1, CSKMT, CSNK1E, CST6, CSTPP1, CT83, CTPS2, CTXN1, CUEDC2, CUTC, CWC25, CXorf65, CYBB, CYP27B1, CYTH2, DAGLA, DBN1, DCBLD2, DCP1A, DCTPP1, DDI1, DDX11, DDX19B, DDX27, DDX28, DDX39A, DDX39B, DDX49, DDX51, DDX52, DFFA, DHX30, DIO2, DIPK2A, DLG5, DMAC2, DNAAF19, DNAAF2, DNAAF5, DNAH11, DNAJB13, DNAJC1, DNAL1, DNPEP, DOC2A, DOCK10, DOCK11, DOHH, DOK1, DOK3, DPCD, DPH7, DPP10, DPPA2, DPPA4, DPYSL3, DPYSL4, DRC2, DRC5, DRC8, DSC2, DSEL, DST, DTNA, DTYMK, DUS3L, DUSP10, DUSP12, DUSP28, DXO, DYNC2LI1, DYNLT2B, DYRK1B, DYSF, DZIP1, E2F1, EBF3, ECSIT, EFCAB12, EFCAB6, EFHC1, EFNA4, EGLN1, EID2, EID2B, EIF1B, EIF5A2, ELF5, ELP5, EMC8, EMG1, ENC1, ENDOV, ENGASE, ENKD1, ENSA, ENTPD1, ENTR1, EPGN, EPOP, EPYC, EQTN, ERBB2, EREG, ERF, ERLN, ESAM, ESYT3, EWSR1, EXOG, EXOSC2, EXOSC4, EXOSC5, EXOSC6, FAHD2A, FAM110B, FAM174B, FAM204A, FAM20B, FAM227A, FAM229A, FAM86B1, FAM86B2, FANCA, FANCC, FANCG, FANCL, FAS, FBF1, FBXO41, FBXO42, FCGR2A, FCGRT, FCHO1, FEM1A, FGF10, FGF17, FGF18, FGFBP3, FGFR4, FKBP11, FLAD1, FLG, FLG2, FLT3, FNBP1, FNDC8, FOXC1, FOXC2, FOXF1, FOXF2, FOXP4, FOXQ1, FPGS, FTO, FUZ, GAL3ST4, GALC, GALNT3, GCGR, GEMIN8, GFAP, GFER, GGN, GGT1, GGT6, GGT7, GINS2, GIP, GLRX, GMDS, GNAT1, GNG2, GNL1, GNL3, GNPDA1, GNS, GOT1, GPATCH4, GPC2, GPC4, GPR15LG, GPR173, GPS2, GPSM1, GRWD1, GSN, GTF2IRD2, GTPBP3, GYG2, GYPC, H2AB2, H3-3B, HACD1, HACD3, HACE1, HACL2, HAO2, HAUS5, HAVCR2, HCK, HCN3, HEMK1, HENMT1, HGFAC, HHAT, HIGD1A, HMGB3, HMGCS2, HNF1A, HNRNPA0, HNRNPAB, HNRNPDL, HNRNPL, HNRNPM, HOMER3, HOXA1, HOXA10, HOXA11, HOXA13, HOXA2, HOXA3, HOXA4, HOXA5, HOXA6, HOXA7, HOXA9, HOXB2, HOXB3, HOXB4, HOXB5, HOXB6, HOXB8, HRH3, HSPB2, HTD2, IBA57, IDUA, IFI16, IFI44, IFT122, IFT140, IFT22, IFT43, IFT57, IFT80, IFT81, IGF2BP2, IGFBP7, IKZF4, IL12A, IL16, IL17D, IL2RG, ILF2, IMP4, INHBE, INSRR, IP6K2, IP6K3, IPCEF1, IPO4, IQCC, IQCE, IQCK, IQCN, IQSEC1, IRF2BP2, IRGC, IRGQ, IRX5, ITGA2, ITGB8, ITPA, IZUMO4, JAZF1, JHY, JMJD4, KANSL2, KAT2A, KAT5, KAT8, KCNC1, KCNH4, KCNJ14, KCNJ6, KDM1A, KHDC1, KHDRBS3, KIAA0753, KIAA0930, KIAA1217, KIF9, KLC2, KLHL4, KLHL42, KNOP1, KRABD2, KREMEN2, KRTAP20-3, KRTCAP2, KTI12, KYAT1, LANCL2, LARP6, LAX1, LBHD1, LCP2, LDLRAD4, LDLRAP1, LGALS12, LGALS13, LHFPL2, LIG1, LOXL3, LPCAT1, LPIN1, LRATD1, LRIG1, LRRC20, LRRC23, LRRC41, LRRC45, LRRC46, LRRC49, LRRC63, LRRC74B, LRRC75B, LSMEM2, LTBP1, LUC7L, LY6G6C, LYPD6, LYPD8, LZTS2, M1AP, MACROD1, MACROH2A1, MAN2C1, MAP3K20, MAP3K7CL, MAP3K8, MAP4K3, MAP6D1, MAP7, MAPK14, MAPK8, MARVELD2, MAST3, MATCAP1, MATCAP2, MBNL3, MBOAT4, MCAT, MCCC1, MCM2, MCM5, MCM7, MDFI, ME3, MED17, MED27, MEIS1, METTL1, METTL25B, MEX3A, MGAT4B, MGLL, MGMT, MGST2, MICAL1, MIMS2, MINDY1, MIPEP, MLXIPL, MMAB, MNS1, MOAP1, MOB3B, MON1A, MORN1, MOSPD2, MPST, MRGPRF, MRPL38, MRPL46, MRPL9, MRPS26, MSI2, MTA1, MTCP1, MTG1, MTHFD2L, MTX1, MYBBP1A, MYH3, MYLK2, MYO18A, NAA40, NABP2, NASP, NAT14, NAXE, NCAPH2, NCBP2, NCBP2AS2, NEDD9, NEGR1, NEIL3, NEK10, NELFCD, NETO1, NEU4, NFAM1, NFATC2IP, NFYB, NFYC, NGDN, NGRN, NHSL1, NIBAN1, NID1, NKRF, NKX2-3, NLE1, NLK, NME1, NME8, NOL12, NOL9, NOP16, NOP2, NOP56, NOPCHAP1, NOXRED1, NPAS1, NPHP1, NPIPA1, NPIPB6, NPIPB9, NPL, NPR2, NPRL2, NR1D1, NRG4, NRGN, NSFL1C, NSMCE4A, NT5DC3, NTAQ1, NUDT15, NUTM1, NXF3, OBSL1, OCIAD2, OCLN, ODAD4, ODC1, OGFRL1, OIP5, OR5D16, OR5K3, OSCAR, OSER1, OTOS, OTULINL, OVOL3, OXER1, PABPC4L, PABPN1, PACSIN3, PAF1, PAFAH1B3, PAG1, PAIP2, PARP16, PAXX, PBX3, PCARE, PCED1A, PCGF6, PCMT1, PCSK1, PDCD2, PDE6B, PDGFD, PECAM1, PER2, PEX26, PFAS, PFKFB2, PGM2L1, PHACTR4, PHAF1, PHC1, PHF14, PHGDH, PHKA1, PHKA2, PHKG1, PHYH, PI15, PIERCE1, PIEZO2, PIGU, PIH1D2, PIK3R5, PIN1, PIP5K1B, PITPNC1, PITPNM2, PKNOX1, PLEKHG3, PLK5, PLLP, PLPPR3, PLXNB1, PLXNC1, PMCH, PMPCA, PNLIPRP2, PNN, PNPLA7, POLR1C, POLR1F, POLR2C, POLR3H, POM121C, POMGNT1, POP5, POU2F1, PPA1, PPARG, PPFIBP1, PPIP5K1, PPP2R2D, PPRC1, PRCC, PRICKLE1, PRIMPOL, PRKAA1, PRKCA, PRKCG, PRLH, PROSER3, PRR16, PRR22, PRR3, PRR5L, PRR7, PRSS27, PSME3IP1, PSMG3, PSPC1, PTCD1, PTCH2, PTDSS1, PTK2B, PTPMT1, PTPN14, PTPN7, PTPRJ, PUS1, PYHIN1, QPRT, QTRT1, RAB10, RAB25, RAB31, RAB3C, RAB5B, RAB7A, RABEP2, RABEPK, RABL2A, RABL2B, RAD23B, RAD51D, RANBP1, RANGRF, RASAL2, RASGRP3, RASSF8, RBFA, RBM15B, RBM19, RBM22, RBM23, RBP5, RCBTB2, RCC1, RCC2, RCN1, RCN3, RDH13, RDH14, RDH16, REEP5, RETN, RETREG1, RFC4, RFC5, RFX2, RFX4, RGS10, RHEBL1, RHOBTB1, RHOXF2, RHOXF2B, RHPN1, RIBC1, RNASE12, RNASEH2C, RND2, RNF144B, RNF183, RNF220, RNF24, RNPS1, ROGDI, ROPN1B, RPS6KA2, RPSA, RPUSD2, RRP9, RSAD1, RTL6, RUNX1, RUNX3, S100B, S100P, SAPCD1, SARS2, SAXO5, SCARA3, SCARB1, SCARF1, SCD5, SCG2, SCGB1C2, SCGB2B2, SCHIP1, SCN8A, SCNN1D, SCPEP1, SCUBE3, SDR39U1, SDS, SDSL, SELENON, SELENOP, SEMA3B, SEMA4A, SEMA4C, SEMA5A, SENP3, SEPHS1, SERPINA1, SERPINB6, SERPINF1, SERPINF2, SERTM2, SETD1A, SETD3, SETD4, SETD6, SETMAR, SF1, SFPQ, SGCB, SGPP2, SH3GL3, SH3KBP1, SHBG, SIAE, SINHCAF, SKI, SLC11A2, SLC15A4, SLC16A9, SLC22A10, SLC22A12, SLC25A14, SLC25A26, SLC25A28, SLC25A33, SLC26A1, SLC27A5, SLC27A6, SLC35G1, SLC35G2, SLC38A10, SLC39A5, SLC41A3, SLC44A2, SLC45A3, SLC4A7, SLC5A9, SLC60A1, SLC7A2, SLC9D1, SLFN12, SLFN13, SLFNL1, SMAD7, SMARCC2, SMARCD1, SMC4, SMCP, SMIM45, SMO, SMYD5, SNCAIP, SNRNP35, SNRPA, SOCS7, SOHLH2, SORL1, SOX13, SOX4, SP140, SPA17, SPAG8, SPATA13, SPATA20, SPATA2L, SPATA6L, SPATS2, SPECC1L, SPEF1, SPINDOC, SPINT2, SPIRE2, SPNS1, SPOUT1, SPTLC3, SRGAP3, SRRM5, SRRT, SRSF6, ST3GAL5, ST8SIA2, ST8SIA6, STAB1, STARD8, STK35, STOM, STPG2, SUSD3, SUSD6, SWSAP1, SYCE2, SYNE3, SYT4, TAF11, TAF7, TAFA3, TAOK3, TARM1, TAS2R39, TBC1D16, TBC1D30, TBC1D3B, TBC1D3E, TBCC, TCEA2, TCTN1, TCTN2, TEDC2, TENT4B, TESC, TFB2M, TFDP2, TGIF2, TGIF2-RAB5IF, THAP7, THOP1, TIGD4, TIMCC, TIMELESS, TIMM23, TIMM44, TIPARP, TKFC, TLCD3A, TM4SF19, TMEM106C, TMEM14A, TMEM178A, TMEM201, TMEM234, TMEM253, TMEM269, TMEM52B, TMEM9, TMPRSS5, TMSB15B, TMTC4, TNFSF8, TOB2, TOE1, TOGARAM2, TOP1MT, TOR3A, TP53INP2, TP63, TPM3, TRAIP, TRIM11, TRIM2, TRIM59, TRIM65, TRIM68, TRIM9, TRPT1, TRPV2, TSNAXIP1, TSPAN11, TSPAN13, TSPAN14, TSPAN31, TSPYL1, TSPYL4, TTC27, TTC29, TTLL6, TUBA3E, UBQLNL, UCK2, UCN, UGGT2, UIMC1, UNC5CL, UNG, UNK, UPK1A, UQCC2, USE1, USP17L1, USP17L8, USP21, USP39, USP43, USP44, USP54, VANGL1, VARS1, VARS2, VEGFA, VIPR2, VRK3, VSIG10, VSTM1, VTI1B, VWA5B2, WDR24, WDR5, WDR77, WDR81, WDR83, WDR90, WDR91, WFDC2, WFDC3, WHR1, WIPI1, WNT7B, WRAP53, XPA, XYLT2, YARS2, YJEFN3, YJU2, ZBED2, ZBTB32, ZBTB35, ZC3HC1, ZC4H2, ZCCHC12, ZCCHC18, ZCCHC24, ZDHHC1, ZDHHC11, ZDHHC11B, ZDHHC4, ZFP36L1, ZFTA, ZFYVE27, ZFYVE28, ZMYND19, ZNF121, ZNF185, ZNF195, ZNF205, ZNF219, ZNF263, ZNF274, ZNF275, ZNF276, ZNF282, ZNF3, ZNF324, ZNF334, ZNF34, ZNF48, ZNF511, ZNF512B, ZNF521, ZNF555, ZNF558, ZNF584, ZNF593, ZNF629, ZNF648, ZNF653, ZNF667, ZNF688, ZNF689, ZNF692, ZNF696, ZNF709, ZNF713, ZNF738, ZNF764, ZNF768, ZNF771, ZNF785, ZNF830, ZNF853, ZP2, ZSWIM1, ZSWIM4

Column: DataSheet1.xlsx-Table_S16-Table_S16_70_overlap_genes_of_m6A_phenotype-related_differentially_expressed_genes_across_three_m6A_clusters; DataSheet1.xlsx-Table_S17-Table_S17_The_expression_level_of_70_overlap_differentially_expressed_genes
Caption: Click here for additional data file
Genes (40): ACY1, ARHGAP22, C3orf80, CACHD1, DPP10, DPYSL3, FNDC8, GALC, HOXA2, HOXA3, HOXA4, HOXA5, HOXA6, HOXA7, HOXB3, IL12A, IL2RG, KIF9, M1AP, MATCAP2, MCAT, METTL1, NKX2-3, OCLN, PPP2R2D, PROSER3, RASSF8, SARS2, SDSL, SERPINB6, SMARCD1, SRGAP3, ST8SIA6, STARD8, TFB2M, TOGARAM2, TOP1MT, VSTM1, ZNF521, ZNF696

Column: DataSheet1.xlsx-Table_S18-Table_S18_25_genes_with_p-value_less_than_0_05_by_univariate_Cox_regression_analysis_of_70_overlap_genes
Caption: Click here for additional data file
Genes (17): ARHGAP22, DPYSL3, HOXA3, HOXA4, HOXA5, HOXA6, HOXA7, HOXB3, M1AP, MATCAP2, PPP2R2D, SDSL, SERPINB6, SRGAP3, STARD8, TOP1MT, VSTM1
